Paper: PMC9819318
Source: Rummagene, which extracts columns of genes from supplementary tables. Genes are given as human symbols even where the study used another organism, and not in the table's order.

Column: healthcare-11-00037.nxml--Unnamed_0; healthcare-11-00037.nxml--Factor
Caption: green operations strategies in healthcare are ranked according to the MICMAC analysis [49] in **Table 6**  MICMAC rank for factors influencing green operations strategies in healthcareF1F2F3F4F5F6F7F8F9F10
Genes (8): ATP5PF F10 F2 F3 F5 F7 F8 F9
